Paper: PMC5471164
Source: Rummagene, which extracts columns of genes from supplementary tables. Genes are given as human symbols even where the study used another organism, and not in the table's order.

Column: main.nxml--Gene_symbol
Caption: In particular, 172 genes were significantly up-regulated, and 162 genes were significantly down-regulated. In **Table 1**  Selection of the most up- and down-regulated DEGs identified in GalT-II-deficient skin fibroblastsSTEAP4SEMA3AABCA8AQP9IGSF10TNFSF10CELF2ADH1BIGFBP2RXFP1IL13RA2HAS2CYP19A1JAM2CCBE1CSGALNACT1PPARGEDNRBGALNTL1LHX9TNFSF4OXTRHES1COMPPDE1CNR4A2KCNQ5MKXCHRM2HOXD10CDH13TFAP2ADKK3SFRP4LOXL3COL15A1MMP16SHOXSPOCK1WNT5AHOXD11
Genes (41): HOXD10 KCNQ5 IL13RA2 CELF2 IGFBP2 CCBE1 NR4A2 HAS2 IGSF10 CSGALNACT1 MMP16 SHOX AQP9 STEAP4 CDH13 GALNT16 COMP HES1 SPOCK1 COL15A1 CHRM2 CYP19A1 HOXD11 LHX9 SFRP4 RXFP1 LOXL3 SEMA3A OXTR ABCA8 TNFSF10 DKK3 ADH1B MKX JAM2 WNT5A TNFSF4 PDE1C EDNRB TFAP2A PPARG

Column: mmc3.docx-0-Table_S1_Total_list_of_DEGs_identified_in_GalT-II-deficient_fibroblasts_1
Caption: change, statistical significance, and possible biological relevance related to GalT-II deficiency, is shown (see **Table S1**)  Table S1DEGs identified in GalT-II-deficient fibroblasts
Genes (293): AP1S2 SORCS2 MEGF6 CYP19A1 PLEKHA2 CCL2 HLA-DPA1 ELAPOR2 UNC5B TAFA2 TOX2 ETV1 CD302 APOBEC3G TCAF2 CCBE1 HOXD11 OLFML1 MKX AVPR1A CLDN11 EID3 C11orf87 SMAD7 USP18 DPY19L4 SIAE TFAP2A ETNK2 RIPK3 TANC1 HES1 RIDA CLGN SEMA6A ANKRD1 REV3L SPOCK1 COMP EHD3 NDNF CLU DCLK1 STEAP2 SULF1 BHLHE40 ANGPTL1 TNFSF10 STEAP4 CA12 MME CCPG1 MMP27 SEMA5A GRPR TRAF3IP2 IGSF10 PMEPA1 DUSP6 SEMA3A SYTL2 TES RNPC3 PLXNA2 MEX3B ZEB1 WSB1 BDNF SVEP1 EGR3 GDF6 SLC9A9 EDNRB STEAP1 MT-ND6 CFAP69 NTN1 MARCHF3 NTM SFRP4 PDE5A ABCA8 APLN SULT1B1 NOVA1 COLEC12 PDGFD IGFBP2 SLC1A5 PRKAA2 CXCL12 VSTM4 ZNF521 LRRC32 CXCL1 COL8A1 ITPRIP OXTR CREB5 SLC1A4 CXCL6 ADH1C HOXC5 HNRNPA1 PPARG GCA SPP1 TGFBR3 RCN3 DNAAF11 CSRP2 P4HA3 STARD10 FBXO9 HOXD10 LDLR CCL28 SLC6A9 ANKEF1 CD274 JAM2 SHOX FAR2 ANKFN1 RBPJ HAND2 IL13RA2 TNS3 TLR3 KCNQ5 NR4A1 HEY1 ALDH1A1 SELENBP1 HOXA11 CSGALNACT1 KIT PHLDA1 BCAT1 CDON NCAM2 CHPF NLGN4X ANKH MALL CFD MYBL1 OSR1 JCHAIN WWC1 CD24 GRIK2 CHN1 RSPO1 C4orf46 SLC7A14 ATP8B4 TSPAN11 PSPH OSR2 C1orf21 EPHA2 SERPINB7 GDF15 VAT1L ADM COL5A1 APOL4 TSHZ3 RXFP1 TIMP3 HAS2 RIPK4 ID1 MMP16 LRCH2 BCL11A GPRC5A CBS SETMAR DDIT4 EGR2 IGFBP6 NIBAN1 IER3 ALDH1A3 AFF3 LRIG1 C2 ACSL5 KCNJ15 PRXL2C NR4A2 PYCR1 DDX10 RDH5 UACA HOXD3 DKK1 PARP8 GREM2 SERPINB9 AQP9 PLCD3 TNFRSF19 CELF2 ZNF594 PLAAT4 CRIP2 TMEM117 KCNG1 PDGFC CDH2 ABCA6 TBX3 WNT5A BMPER ADGRA3 OR1J2 ADGRD1 HECW2 ADH1B CH25H SIK1 AFF2 PAMR1 EFNB2 PCP4 ANGPTL4 AKR1C2 ITGA11 ARHGAP28 ARHGEF3 MUC1 CDK15 NRG1 ADH5 CLMN LHX9 NLGN1 FAM43A LRRN3 TM4SF1 SNAI1 PDPN FAM162A IL1R1 LOXL3 NR1D1 PDE1C HMOX1 SLC7A5 CMKLR1 CD47 CNTN1 DSP RCAN2 IL33R SLC47A1 CPM OSBPL10 PTPRU EPB41L4A LFNG STAC GALNT16 MET MT1F KCNIP3 DLX2 CRLF1 CPNE8 TRIB3 ENPP1 DOK5 SESN2 PAPPA2 CDH13 MASP1 CHRM2 AGTR1 CHAC1 ADCY4 BAMBI BNC2 MAP7 PHACTR1 ENPP2 TNFSF4 COL15A1 PTCH1 ADGRL4 DKK3
